Paper: PMC13607933
Source: Rummagene, which extracts columns of genes from supplementary tables. Genes are given as human symbols even where the study used another organism, and not in the table's order.

Column: v1.xml-Table_3-Gene
Genes (24): CCL20, CCL3, CCL3L1, CCL4, CSF2, CSF3, CXCL1, CXCL2, CXCL3, CXCL5, CXCL6, CXCL8, CXCR5, IL10, IL1A, IL1B, IL24, IL2RA, IL6, PTGS2, TNFAIP6, TNFRSF11B, TNFRSF9, TREM1

Column: v1.xml-Table_4-Gene
Genes (10): CCL24, CD36, FCN1, FPR3, HLA-DMB, HLA-DPB1, HLA-DRA, HLA-DRB1, HLA-DRB5, TREM2
